Paper: PMC6072809
Source: Rummagene, which extracts columns of genes from supplementary tables. Genes are given as human symbols even where the study used another organism, and not in the table's order.

Column: jcav09p2678.nxml--Druggable_genes
Genes (9): FGFR1, FGFR2, ALK, ERBB2, EGFR, FGFR3, PDGFRA, ROS1, KIT
